Paper: PMC6751895
Gene lists read by software from the paper's tables and supplementary files (Rummagene). Names were converted to human gene symbols, whatever the organism studied; row order is not kept.

Column: 40709_2019_Article_99.nxml--Symbol
Caption: transcript levels of various genes, total RNA was isolated from cells at 7 and **1**  RT-qPCR primersALPLCOL1A1RUNX2OPNTbx20 (human)Tbx20 (murine)GAPDH
Genes (5): ALPL COL1A1 GAPDH RUNX2 SPP1
